Paper: PMC10509136
Source: Rummagene, which extracts columns of genes from supplementary tables. Genes are given as human symbols even where the study used another organism, and not in the table's order.

Column: 10142_2023_1235_MOESM7_ESM.xlsx-Sheet1-Table_S1_122_immunomodulators_from_Charoentong_s_research
Caption: To learn more about how CMTM6 could function immunologically inside PAAD, we first prepared **1**  (XLSX 10 kb)
Genes (122): CCL28, HLA-DOB, CCL8, CD28, HLA-B, KLRC1, TNFRSF13C, TAPBP, HLA-DPA1, CXCR2, CXCR5, CCL14, TNFSF13B, CCL4, HLA-DQA1, CD40LG, TNFSF9, CXCL9, TNFSF14, CXCR6, CCR10, CCL2, XCR1, CCL11, HLA-DQB1, CCL5, HLA-DPB1, CXCL3, TNFSF4, CD86, ICOS, CXCL13, RAET1E, KLRK1, TNFRSF14, CCR4, XCL2, TNFRSF9, IL6, CCL24, TNFRSF13B, TNFSF15, CCL3, TNFSF18, HLA-C, CCL21, TAP2, HLA-DOA, CCL27, CXCL6, CCL13, CXCR4, ICOSLG, CCL1, HLA-DMB, ULBP1, CCR6, CCL23, IL2RA, CCL20, HLA-DMA, PVR, CD80, CCR8, CXCL12, CD40, CXCL2, MICB, HLA-DQA2, CXCL8, CCL19, BTNL2, CXCR1, HLA-DRA, HLA-F, CXCL17, CCL26, CCR7, CXCL16, HHLA2, CCR3, CCL25, XCL1, CD276, CCL22, CX3CL1, CCL17, HLA-E, TNFRSF8, CXCL11, CD48, CCR5, TNFRSF18, NT5E, TAP1, HLA-DRB1, CCL16, HLA-G, TMIGD2, CXCL14, LTA, CCR9, CXCR3, ENTPD1, TNFRSF4, CCL7, CD70, B2M, CCR2, CXCL10, CCL15, CD27, HLA-A, CX3CR1, CXCL1, TNFSF13, CXCL5, IL6R, CCL18, CCR1, TNFRSF25, TNFRSF17

Column: 10142_2023_1235_MOESM8_ESM.xlsx-Sheet1-Unnamed_1
Caption: To learn more about how CMTM6 could function immunologically inside PAAD, we first prepared 1**2**  (XLSX 9 kb)
Genes (37): CXCL6, HLA-F, TAP1, HLA-B, CD40, CCL20, CXCL14, CD86, HAVCR2, ENTPD1, TGFBR1, CD274, CXCL16, LGALS9, IL10RB, CD276, HLA-E, TNFSF13B, MICB, CX3CL1, CXCL11, CCL28, CCR1, PDCD1LG2, NT5E, TNFSF4, B2M, CCL13, CXCL10, IL2RA, TNFSF15, CMTM6, TNFSF13, CCL24, TAP2, CCL18, CXCL8
